Paper: PMC5429088
Source: Rummagene, which extracts columns of genes from supplementary tables. Genes are given as human symbols even where the study used another organism, and not in the table's order.

Column: elife-24197-supp1.xlsx-Modrell_Suppl_File1-Gene_name
Caption: at least 1.85-fold (log2fold 0.89) in operculum versus fin tissue, hereafter designated ‘lateral line-enriched’ (**Supplementary file 1**)  Excel file listing transcripts that are lateral line-enriched at least 1.85-fold (log2fold 0.89).DOI: http://dx.doi.org/10.7554/eLife.24197.008
Genes (231): ATP6V1C2, MADD, REPS2, CCL19, SFRP4, CD37, NEK11, STYXL1, EMB, BCAS1, CRACD, HOXA2, SLC17A8, KANK2, TFPI, MSMB, SYT14, CLCN1, CTNND2, TMEM269, CHP2, FAT4, FGF3, NRIP3, KCNJ16, CD109, NTS, KCNMA1, GDI1, MAP2, MYT1, NEURL1, ATP6V1B2, IL17B, SOX1, KLHL5, SOX2, ATP8A2, ANXA9, FLVCR1, CYP39A1, ELF3, RTN4RL2, ADD2, CDH20, ARHGEF38, BMP5, EGR2, RAB3A, ATOH1, ANGPT1, DKK1, RBM26, LITAF, RSPO1, ABTB2, INSM1, DLX1, MAP3K13, ELOVL2, TBX22, SMPD3, CXCL14, BSN, CHRNA9, DSCAML1, KLHL32, CIROZ, KIF1A, IL17RD, SCG5, PAK3, KLF4, SLC4A10, TEX2, CAMSAP3, FNDC7, SSTR5, SOSTDC1, EME1, KIFC1, CLDN10, ATP13A4, SSC4D, FGF1, DNER, NOXO1, SLC13A1, EMC3, FAM76A, TSPOAP1, GCM2, DCDC2, CLCNKA, ADGRD2, SNAP91, SH2D4B, ATP8B1, TRIM29, GRXCR1, MARCHF1, CRACR2A, B3GNT2, WDR38, RPS6KA2, CXCL12, TFAP2D, CPXM2, SHC4, NKX3-1, ARHGEF1, FAM149A, CCSER2, SPDEF, MUC1, SCAMP5, INSM2, CHST11, TNNT2, SPMIP2, CDH7, RET, ATP6V0A4, PKHD1L1, GRXCR2, SATB2, PCBP4, HSPA4L, PHOSPHO1, DNAJC5B, AGR3, SDK1, PIP5K1B, PHYHIPL, SIM2, LRRC4C, CD300LF, GPR52, DCDC2B, OTOF, AVL9, DRC12, RSPH10B, IRAG2, FHL2, SOCS1, FRZB, ERO1A, DLG4, MPPE1, SLC26A9, ST14, MANEAL, OSR1, MINDY4B, AKNA, KCNAB3, RORC, SLC26A4, TECPR1, SLITRK6, SAXO4, RFC3, GJB4, LHX8, EMX1, ITPRID1, ATP6V0D1, FADS6, TMEM9, ICA1, LAMA1, GPX2, SLC9A3, EDIL3, NKX2-3, FEV, TULP1, MYOM1, MAP3K12, CCDC190, CHRNA5, TNN, ACSBG1, DNASE1L3, HCN4, POU4F3, XKR7, RASA4, MAFA, BTG4, FSTL5, IRX5, PCSK9, LHX3, REM2, FER1L6, SPHK1, WDR72, CDK7, AP3B2, GCNT4, ALDH1A3, ATP8B2, SHROOM3, PRKD1, NMS, TMEM244, APCDD1, TLX1, RORB, VWF, TLX2, KCNJ10, KCNA5, SLC4A8, NEUROD4, DSCAM, DPP10, MAP2K3, PCLO, BSND, ADPRHL1, OSTN, MMD2, CACNA1D, PGM2L1, TMEM229B, HEY2, VGLL3, BTN1A1
